Paper: PMC12109558
Gene lists read by software from the paper's tables and supplementary files (Rummagene). Names were converted to human gene symbols, whatever the organism studied; row order is not kept.

Column: biomimetics-10-00331.nxml-Table_3-Unnamed_0
Genes (8): F2 F9 F5 F10 F3 ATP5PF F7 F8
